Paper: PMC11614999
Gene lists read by software from the paper's tables and supplementary files (Rummagene). Names were converted to human gene symbols, whatever the organism studied; row order is not kept.

Column: ijwh-16-2033.nxml-Table_2-Drug-Target_Gene; ijwh-16-2033.nxml-Table_3-Drug-target_Gene
Genes (7): NPC1L1, APOB, PCSK9, APOC3, TG, HMGCR, LPL
